Paper: PMC9636818
Source: Rummagene, which extracts columns of genes from supplementary tables. Genes are given as human symbols even where the study used another organism, and not in the table's order.

Column: 12951_2022_1643_MOESM1_ESM.docx-0-Gene_Symbol
Caption: To investigate lncRNA expression in melanoma, a microarray containing probes targeting **1**  Additional file1: Fig. S1. OUM1 knockdown impairs UM cell metastasis and proliferation. Fig. S2. GO and pathway function analysis. Fig. S3. Bioinformatics analysis of OUM1 targets. Fig. S4. PTPRZ1 might be a target of OUM1. Fig. S5. Synergistic effect of SOV and OUM1 interference on apoptosis. Fig. S6. In vivo toxicity evaluation. Table S1. Downregulated and Upregulated gene. Table S2. Primers and siRNA used in this study. Table S3. Primers used in RNA-ChIP assay. Details of the materials and methods of the MTT assay, native PAGE, tumor xenograft model in nude mice, subcellular localization of OUM1, immunoblotting, IHC, RNA extraction, reverse transcription and qRT–PCR, cell migration assay, OUM1 DNA amplification and purification, RACE assay, genome-wide cDNA array, Gene Ontology (GO) analysis, RNA chromatin immunoprecipitation assay, survival index for SOV, soft agar assay, and colony formation assay based on paraffin-fluorescence probe-FISH
Genes (46): GPR160, SEMA5A, MMP1, SLC16A6, GLDC, MAMDC2, NFE2L3, ITGB8, S100A4, RPS23, FSTL5, CAP2, VCX, ITIH5, ARMC9, GAPDHS, COL6A3, ART3, COL7A1, ITGB1BP1, SLC5A3, MGP, EDIL3, ZSCAN18, FXYD3, UCHL5, LPL, SERPINA3, RSRP1, CPE, LDB3, NID1, ARHGAP15, EFCAB7, DSP, PRDM7, SCRG1, PTPRZ1, FAM167B, NOX4, SERPINF1, MBP, PRSS23, VEGFC, PRKAA2, PLAAT1

Column: 12951_2022_1643_MOESM1_ESM.docx-0-Gene_Symbol_1
Genes (44): PRP4K, APOLD1, SPRY1, ZBTB1, TMEM200C, ST8SIA1, PDK1, NUS1, ALDH1A1, LCP2, PRKCB, FOXC1, KCTD12, VEGFA, LAMA4, EIF5, GPC6, RNLS, ITIH6, PCBP2, SYNGR2, ATP5MC3, MAGEA1, ONECUT2, S100A3, VEPH1, CD200, DDX5, S100A16, MYO5B, CAV1, ZNF114, KCNAB1, CLDN11, ELOVL7, FBXL13, SHANK2, SELENOP, GDPD1, PDGFC, H2BC9, SLC23A2, EVI2A, HNRNPDL

Column: 12951_2022_1643_MOESM1_ESM.docx-0-Gene_Symbol_2
Genes (44): CSAD, SLC24A5, HSPA1A, SHTN1, BNIP3, TPD52, ERCC6, H2BC12, SMC6, GPNMB, CXADR, EMX2, ASNS, MYEF2, EFNB2, CDS1, LDB2, RNF150, ELL2, BMP8B, EXOC5, TGFBI, RHOBTB1, CPM, CHRFAM7A, LIMCH1, KRCC1, HMCN1, SRSF11, UBASH3B, QKI, FBXO43, MTHFD1L, STRIP2, CCN1, KLRG1, HNRNPR, ACYP2, CCNL1, VSTM2B, HNRNPU, EPHA3, PMP22, RPS27A
